Source: Rummagene, which extracts columns of genes from supplementary tables. Genes are given as human symbols even where the study used another organism, and not in the table's order.

Genes (6): AHSG, CLEC3B, COMP, DPP4, SPP1, VTN
Column: pone.0203398.s014.docx-0-; pone.0203398.s008.docx-0-Unnamed_0; pone.0203398.s012.docx-0-
Caption: time points between SMN-ASO-treated SMAΔ7 and HET mice [32] (summarised in S12, S13 and **S14**)  Comparison of results from Kolb et al., 2016, Arnold et al., 2016, Finkel et al., 2012 and Strathmann et al., 2018.(DOCX)  Click here for additional data file

Genes (5): AHSG, CLEC3B, COMP, DPP4, SPP1
Column: pone.0203398.s009.docx-0-Unnamed_0; pone.0203398.s009.docx-0-Unnamed_5
Caption: each other. Spearman correlation coefficients ρ and P-values for all comparisons are given in **S9 Table**  Regression and correlation analysis between each of the six biomarkers.Correlation between each biomarker with all other biomarkers. P-values from a linear model and Spearman’s Correlation Coefficient ρ.(DOCX)  Click here for additional data file

Genes (5): CLEC3B, COMP, DPP4, SPP1, VTN
Column: pone.0203398.s009.docx-0-P10

Genes (5): AHSG, CLEC3B, DPP4, SPP1, VTN
Column: pone.0203398.s009.docx-0-P21

Paper: PMC6126849
